Paper: PMC8865229
Source: Rummagene, which extracts columns of genes from supplementary tables. Genes are given as human symbols even where the study used another organism, and not in the table's order.

Column: KAUP_A_1954779_SM7097.docx-0-Gene
Caption: Supplemental Material  Click here for additional data file
Genes (10): BECN1, MCOLN1, SQSTM1, TFEB, UVRAG, LAMP1, TPCN2, PRKAA1, CTSF, PPP3CB
